Gene lists read by software from the paper's tables and supplementary files (Rummagene). Names were converted to human gene symbols, whatever the organism studied; row order is not kept.

Genes (5): PLCL2 BCL11B KRT1 VPS72 RSL1D1
Column: cancers-13-06383.nxml--Parental_Gene
Caption: panel circRNAs microarray data [29]—along with their associated parental genes were validated via RT-qPCR (**Table 1**)  Top five up-regulated circRNAs in Clone 1 vs. Control based on FC with their associated parental gene (with hypothesised gene function) adapted from Greene et al. [29]PLCL2KRT1BCL11BRSL1D1VPS72

Paper: PMC8715667
